Paper: PMC8787460
Gene lists read by software from the paper's tables and supplementary files (Rummagene). Names were converted to human gene symbols, whatever the organism studied; row order is not kept.

Column: fcell-09-760912.nxml--Gene_name
Caption: progress of CRC. The corresponding mRNAs of FMR1, IGF2BP2, and SRSF1 were presented in **Table 5**  The corresponding mRNA of FXR1/2, FMR1, IGF2BP2/3, and SRSF1RegulationFXR1/2ORC6CKAP2LCDCA5FAM111BFMR1ASPMMKI67BLMC12orf66CDC20CENPFFOXRED2BCL2FAM129AAMOTL1IGF2BP2/3CCDC34CDCA8ZNF485JAM3PCDH9SRSF1C21orf59TOP2AKIF14ZNF215ONECUT2MYSM1NBEAPKNOX2PLEKHH2HOXD10YJEFN3
Genes (10): CA7, CLCA4, IQCN, LIMS2, MYH11, NOS1, RTN1, SCN7A, SYNPO2, ZBTB16

Column: fcell-09-760912.nxml--RBPs
Genes (32): AMOTL1, ASPM, BCL2, BLM, CCDC34, CDC20, CDCA5, CDCA8, CENPF, CFAP298, CKAP2L, FAM111B, FMR1, FOXRED2, HOXD10, JAM3, KICS2, KIF14, MKI67, MYSM1, NBEA, NIBAN1, ONECUT2, ORC6, PCDH9, PKNOX2, PLEKHH2, SRSF1, TOP2A, YJEFN3, ZNF215, ZNF485
